Paper: PMC10583284
Source: Rummagene, which extracts columns of genes from supplementary tables. Genes are given as human symbols even where the study used another organism, and not in the table's order.

Column: lqad093.nxml--Gene_symbol
Caption: predictions match the experimentally evaluated mRNA levels expressed in different mutant cell lines (Table **1**)  Predicted and observed mRNA expression levels for signal peptide variantsAGACTSKGRNINSLHCGRNDPPOMCPTHSERPINE1TGFB1UGT1A1LIPA
Genes (12): LIPA POMC CTSK PTH AGA NDP LHCGR INS SERPINE1 GRN TGFB1 UGT1A1
